Paper: PMC5862570
Source: Rummagene, which extracts columns of genes from supplementary tables. Genes are given as human symbols even where the study used another organism, and not in the table's order.

Column: oncotarget-09-13181-s003.xlsx-Supplementary_Table_2-Unnamed_1
Genes (26): AARS1 ABAT ABCA3 ACER3 ADAM12 ADGRA1 ADGRB3 AGAP1 AGFG1 AGMO ALLC ANK3 ANO6 ARHGAP18 ARID5B ATG3 CASD1 CCDC14 CCDC93 CDH13 CLRN1 CMSS1 CPLX2 DAW1 GTF2B HABP4

Column: oncotarget-09-13181-s003.xlsx-Supplementary_Table_2-Unnamed_2
Genes (26): ABCC1 ACP3 ADGRF1 ANXA6 AP3B2 ARPP21 ASXL3 ATP8A2 AUTS2 B3GNT2 CD244 CDH7 CDKAL1 CNTN3 CREB3L1 DSCAML1 FBXW2 FSD1L GAN GPRIN2 HID1 KCTD2 LONRF1 MAPDA MCU RPL18A

Column: oncotarget-09-13181-s003.xlsx-Supplementary_Table_2-Unnamed_3
Genes (26): ABCC11 ADAD1 ADGRF5 ADK AP3M1 APOA4 ATP8B2 ATP9A B3GNT3 CADPS2 CDH9 CNTNAP5 CREB3L2 CRLS1 DNAJC12 ECD ERGIC1 HIPK3 IFI30 IL16 KCTD5 KDM4C MICU1 MMS22L R3HDM1 RPS27L

Column: oncotarget-09-13181-s003.xlsx-Supplementary_Table_2-Unnamed_4
Genes (26): ABCC4 ADAT1 AQP4 CA13 CACNA2D3 CEMIP COPB2 CYB5D2 CYBRD1 DDX1 DENND2A EHF FAT2 HCFC2 ICA1 IFT22 MACF1 MED12L MICU3 MRTFB NGDN NT5C1A PLXNB2 PNISR RSRC1 SPARC

Column: oncotarget-09-13181-s003.xlsx-Supplementary_Table_2-Unnamed_5
Genes (26): ABCC8 ADAT2 CACNG2 DDX50 ELF1 FOLH1 FREM1 GLCCI1 GM2A KIAA1549L MOCS2 MYRIP NEIL1 NELL1 PAK1IP1 PDE6D PHACTR1 PIGN RAB11FIP4 RDH11 SEMA4B SEZ6 SGCD SPOCK1 TAF5L TAFA2

Column: oncotarget-09-13181-s003.xlsx-Supplementary_Table_2-Unnamed_6
Genes (26): ABCG1 ADGRL2 DENND1A DOK3 FAM81A GRIN3A HGSNAT KLHL23 NEIL2 NELL2 NT5DC3 NUP58 NXNL1 RAB3IL1 RAB4A RASGEF1B RPE65 SELENOO SEMA4F SGCE SLC22A17 SLC26A5 SOX4 SPOCK3 THOC3 TOX3

Column: oncotarget-09-13181-s003.xlsx-Supplementary_Table_2-Unnamed_7
Genes (20): ADH4 CLDN10 DGKB DPP10 GALNT10 HEPHL1 INSM2 NEIL3 OSBPL5 PABPN1 RBFOX1 SCAMP5 SGCZ SHQ1 SLC4A10 SUSD2 SYNE3 TPD52L2 USP12 ZNF420

Column: oncotarget-09-13181-s003.xlsx-Supplementary_Table_2-Unnamed_8
Genes (18): AGBL2 DHX33 DPP4 GALNT13 HMOX2 MLXIP MTCL2 NTHL1 PPCDC RASA3 SIGLEC1 SLC15A1 SLC22A1 STXBP6 SYNE4 USP3 ZCCHC2 ZNF462

Column: oncotarget-09-13181-s003.xlsx-Supplementary_Table_2-Unnamed_9
Genes (14): AGBL3 DPP6 DQX1 GALNT2 HOXC13 MTMR7 SEC14L5 SLC15A3 SLC22A8 SLC25A27 SNRNP40 SNX9 UPB1 WDR48

Column: oncotarget-09-13181-s003.xlsx-Supplementary_Table_2-Unnamed_10
Genes (13): AGTPBP1 EFS FAXDC2 GCNT3 MPST MVB12B SLC44A5 SLC9A9 SNRPD3 TRAPPC8 UACA UBE2D1 WDR76

Column: oncotarget-09-13181-s003.xlsx-Supplementary_Table_2-Unnamed_11
Genes (11): AMN1 EML1 FPGS NPAS3 OPA3 SLC35F3 ST3GAL1 TPR UBA5 UBR1 YEATS4

Column: oncotarget-09-13181-s003.xlsx-Supplementary_Table_2-Unnamed_12
Genes (10): ASB5 EMP2 GLIS3 NWD2 PAM16 SORT1 ST6GALNAC3 TRA2B USH2A ZNF106

Column: oncotarget-09-13181-s003.xlsx-Supplementary_Table_2-Unnamed_13
Genes (8): BICC1 FADS2 IGF2BP2 PAMR1 PRRG4 ST6GALNAC5 USP2 ZFR2

Column: oncotarget-09-13181-s003.xlsx-Supplementary_Table_2-Unnamed_14
Genes (7): BICD1 FERMT1 KHSRP PCK2 SH2D1B ST6GALNAC6 USP37

Column: oncotarget-09-13181-s003.xlsx-Supplementary_Table_2-Unnamed_15
Genes (7): CMIP FIGN LHX6 RERE ST8SIA1 USP50 VPS37A

Column: oncotarget-09-13181-s003.xlsx-Supplementary_Table_2-Unnamed_16
Genes (7): CYFIP2 GABRP LHX8 RIMKLB ST8SIA4 USP7 XYLT1

Column: oncotarget-09-13181-s003.xlsx-Supplementary_Table_2-Unnamed_17
Genes (6): DCDC2 GK5 MIPOL1 SLC12A1 ST8SIA5 VWCE

Column: oncotarget-09-13181-s003.xlsx-Supplementary_Table_2-Unnamed_18
Genes (5): DOCK8 GPC5 NBAS SLC16A9 TMEM163
